Paper: PMC8044133 (part 9 of 9)
Gene lists read by software from the paper's tables and supplementary files (Rummagene). Names were converted to human gene symbols, whatever the organism studied; row order is not kept.

Column: 41467_2021_22368_MOESM5_ESM.xlsx-ENDO-Unnamed_6
Caption: We used the R package Signac**2**  Supplementary Data 2
Genes (2054): AAK1, ABCA1, ABCA3, ABCA4, ABCC1, ABCC6, ABCD1, ABCG1, ABHD12, ABHD16B, ABHD5, ABI3, ABLIM1, ABO, ABR, ABT1, ABTB3, ACADL, ACBD3, ACER2, ACIN1, ACO2, ACOT11, ACOT6, ACOX2, ACOXL, ACSF2, ACSL1, ACSL5, ACSM3, ACSS1, ACSS3, ACVR1, ACVRL1, ADAM12, ADAM15, ADAM17, ADAMTS10, ADAMTS15, ADAMTS16, ADAMTS9, ADAMTSL2, ADCY5, ADGRF5, ADGRL2, ADGRV1, ADORA2A, ADRA1B, ADRA2C, ADSS1, AFAP1, AFAP1L1, AFDN, AFF1, AGAP1, AGAP3, AGBL4, AGFG2, AGK, AGPAT2, AGPAT3, AHNAK, AK2, AK4, AKAP1, AKAP11, AKAP12, AKAP13, AKR7A3, AKT2, AKT3, ALDH1A1, ALDH1B1, ALDH1L1, ALDH2, ALDH3B1, ALDH4A1, ALDOB, ALG14, ALMS1, ALPK3, ALPL, ALS2CL, AMFR, AMN, AMOTL1, ANAPC16, ANK2, ANK3, ANKRD10, ANKRD11, ANKRD13B, ANKRD13D, ANKRD18A, ANKRD2, ANKRD33, ANKRD46, ANKRD55, ANKS1A, ANKS6, ANO10, ANO9, ANPEP, ANXA2, ANXA2R, ANXA4, AOAH, AOC3, AOPEP, AP1M1, AP1S2, AP1S3, AP2A2, AP2M1, AP2S1, AP3M2, APAF1, APOE, APOL3, APOLD1, ARAP3, ARC, ARGLU1, ARHGAP12, ARHGAP24, ARHGAP26, ARHGAP27, ARHGAP31, ARHGAP4, ARHGAP6, ARHGAP8, ARHGEF10, ARHGEF10L, ARHGEF16, ARHGEF19, ARHGEF28, ARHGEF38, ARID3A, ARID5A, ARL13B, ARL8A, ARMC12, ARNT2, ARPC1B, ARRDC2, ARTN, ARVCF, ASAP1, ASAP2, ASAP3, ASB7, ASIC2, ASPNAT, ASXL3, ATF5, ATF7IP, ATG5, ATL2, ATOH8, ATOSB, ATP1B1, ATP2A2, ATP2A3, ATP2B4, ATP5MJ, ATP6V0D1, ATXN3, ATXN7, AUTS2, AZIN1, B2M, B3GNT2, B4GALNT4, B4GALT1, B4GALT5, B9D2, BAALC, BAHCC1, BAIAP3, BARX2, BAZ1A, BBC3, BBOX1, BCAN, BCAR3, BCAS1, BCAS4, BCL2, BCL3, BCL6B, BCL7A, BCOR, BCR, BHMT2, BICC1, BICD2, BICDL1, BIN1, BLNK, BMPR1A, BMPR2, BNIP3L, BOC, BOD1L1, BRD1, BRD3, BRF1, BRMS1L, BRSK2, BSDC1, BSND, BTBD16, BTBD19, BTC, BTG1, BTNL9, BUD13, C10orf62, C10orf67, C11orf52, C11orf91, C16orf96, C17orf107, C1orf116, C1orf159, C1orf21, C1orf210, C20orf204, C2CD3, C2CD4D, C2orf15, C2orf92, C5AR1, C5orf15, C5orf47, C8A, C9orf57, CA12, CA4, CABLES1, CACNA1C, CACNA1D, CACNA1H, CACNA2D4, CALCOCO1, CALCRL, CALML3, CALU, CAMK2N1, CAMKK1, CAMSAP2, CAMTA1, CAPN2, CARS1, CASKIN2, CASZ1, CATIP, CAV1, CAVIN2, CAVIN3, CBR3, CBX7, CCDC180, CCDC183, CCDC200, CCDC51, CCDC85A, CCDC85C, CCDC88C, CCDC97, CCN2, CCNL1, CCNQ, CCR7, CCSER1, CD160, CD180, CD200, CD24, CD248, CD55, CD58, CD59, CD7, CD74, CD81, CD83, CD9, CD93, CDA, CDC25B, CDC42, CDC42BPG, CDC42EP1, CDC42EP2, CDC42EP4, CDC42EP5, CDCA4, CDH1, CDH2, CDH20, CDH5, CDHR3, CDK14, CDK17, CDK18, CDK19, CDK20, CDK2AP1, CDKL2, CDKN1A, CDKN2D, CDR2L, CDS1, CDX2, CEACAM21, CEBPB, CELSR1, CENPA, CEP135, CEP170B, CEP83, CEP85, CERKL, CERS5, CES3, CFAP161, CFAP54, CFDP1, CGN, CGNL1, CHD3, CHD7, CHD9, CHFR, CHI3L2, CHRM3, CHRNA4, CHST11, CHST3, CHSY1, CIBAR2, CIMAP1B, CIMAP3, CIMIP6, CIPC, CIT, CITED2, CKS1B, CLCNKA, CLDN3, CLDN5, CLDN7, CLEC14A, CLEC16A, CLIC4, CLINT1, CLIP2, CLMN, CLU, CMBL, CMIP, CMKLR1, CNBD2, CNGA1, CNKSR3, CNN3, CNTD1, CNTN4, COBL, COBLL1, COL14A1, COL18A1, COL25A1, COL27A1, COL4A1, COL4A2, COL4A3, COMTD1, COQ8A, COX19, COX7A1, CPAMD8, CPEB2, CPEB4, CPLX1, CPM, CPN2, CPNE8, CPT1C, CRB3, CREB3L1, CRELD2, CRIM1, CRIP2, CRIP3, CRMP1, CROCC, CROCC2, CRTC1, CRYBA4, CRYL1, CSDC2, CSNK1A1, CSNK1E, CSNK1G2, CSRNP1, CSRP1, CSRP2, CSTA, CTAGE1, CTBP2, CTCF, CTIF, CTNNB1, CTSD, CTSH, CTTNBP2NL, CXADR, CXCL14, CXCL17, CYB5A, CYB5D1, CYFIP2, CYP1B1, CYP26B1, CYP4A11, CYP4B1, CYP8B1, CYS1, CYSTM1, DAB2, DAB2IP, DACT2, DAO, DAPK3, DBH, DBI, DCHS1, DCPS, DDAH1, DDC, DDIT4, DDR1, DDX20, DDX59, DEDD, DEFA6, DEFB1, DENND2A, DENND2C, DENND3, DENND4B, DENND6A, DEPTOR, DGAT1, DGKE, DGKZ, DHCR24, DHRS3, DIO1, DIO3, DIP2C, DIPK1B, DIXDC1, DKKL1, DLC1, DLG3, DLG5, DLGAP1, DLGAP2, DLL1, DLL4, DMGDH, DMRTA1, DMTN, DNAAF9, DNAJB12, DNAJC11, DNM3, DNMBP, DOC2B, DOCK1, DOCK8, DPEP1, DPT, DPY19L2, DPYSL2, DSG2, DTNBP1, DUSP1, DUSP10, DUSP22, DUSP4, DUSP5, DUSP7, DUSP8, DUSP9, DYNC2I1, DYNC2I2, DZIP1, EBF1, ECE1, ECHDC3, EDN1, EEA1, EED, EEIG1, EFHD1, EFNA5, EFNB2, EGF, EGFL7, EHBP1L1, EHD4, EHF, EIF1, EIF4E2, EIPR1, ELF3, ELFN1, ELFN2, ELL, ELOVL3, ELOVL7, EML1, EML6, EMP1, EMP3, EMSY, EMX1, EMX2, ENDOD1, ENG, ENGASE, ENO4, ENOX1, ENPP5, ENPP6, ENTPD5, ENTPD6, EOLA2, EOMES, EPAS1, EPB41L1, EPB41L4B, EPCAM, EPHA2, EPHB3, EPHX1, EPHX2, EPN1, EPN3, EPS15L1, EPS8L2, ERBB2, ERBB3, ERBB4, ERCC1, ERGIC1, ERICH2, ERICH4, ESAM, ESPN, ESRP1, ESRRB, ESRRG, ESYT3, ETS1, ETS2, EVA1A, EVA1C, EVC, EVPL, EXD3, EYA2, EZR, F2RL1, F2RL3, FA2H, FAAH, FAAP20, FABP3, FADS1, FAH, FAM107A, FAM107B, FAM110A, FAM110C, FAM120B, FAM131C, FAM13A, FAM151A, FAM151B, FAM167A, FAM194C, FAM20C, FAM241B, FAM43A, FAM50B, FAM53A, FAM53B, FAM53C, FAN1, FAR1, FARP1, FAT1, FBXL7, FBXO16, FBXO21, FBXO27, FBXO46, FCAMR, FCHSD2, FES, FGD2, FGD5, FGF9, FGFR1, FGFR2, FGFR3, FGFR4, FGGY, FGR, FHIP1A, FHOD3, FIS1, FKBP1A, FKBP5, FLNB, FLT1, FMNL3, FMO3, FMO4, FOS, FOSL1, FOSL2, FOXJ2, FOXK1, FOXO3, FOXP4, FOXQ1, FRAS1, FREM1, FREM2, FRK, FRMD1, FRMD4A, FRMD4B, FRRS1, FTCD, FURIN, FXYD4, FXYD6, FYN, FZD4, G0S2, G6PC1, GADD45A, GAL3ST1, GALNT11, GALNT14, GALNT15, GALNT18, GALNT6, GALNT9, GAMT, GARRE1, GAS6, GATA2, GATA6, GCGR, GFOD1, GFOD2, GGA2, GGACT, GGH, GGT1, GGT6, GGTLC2, GIMAP4, GIMAP6, GJA3, GLB1L2, GLDC, GLI2, GLIS3, GLRX, GLYAT, GLYATL1, GNA13, GNA14, GNAI2, GNAS, GNB5, GNE, GNG7, GNL3L, GNLY, GNPNAT1, GOLT1A, GPAT3, GPC1, GPC4, GPC6, GPCPD1, GPER1, GPIHBP1, GPR146, GPR160, GPR3, GPR37L1, GPR39, GPRC5B, GPRC5C, GPRIN3, GPSM3, GRAMD2A, GRAMD2B, GRAMD4, GRB10, GRB14, GRB7, GRHL2, GRHPR, GRID1, GRK5, GSAP, GSDME, GSE1, GSG1, GSTA2, GSTO2, GSTP1, GTF2IRD1, GTF3C1, GUCY1A1, GUCY1B1, GYPC, H1-10, H2BC5, HAO2, HAUS3, HBP1, HDAC4, HDHD3, HEATR5A, HEG1, HELT, HERPUD1, HES1, HES5, HEXB, HEXIM2, HGD, HHEX, HIC1, HIF3A, HIP1, HIPK2, HIVEP2, HK1, HKDC1, HLA-DMA, HLA-DPB1, HLA-E, HLA-F, HLF, HLX, HM13, HMBOX1, HMCES, HMCN1, HMG20A, HMG20B, HNF1A, HNF1B, HNF4A, HNRNPF, HOOK1, HOOK2, HOXA1, HOXA3, HOXC4, HOXC8, HOXD4, HOXD9, HPCAL1, HPD, HPGD, HRC, HRG, HS1BP3, HS3ST1, HS3ST3B1, HSF1, HSPA12A, HSPA13, HSPB8, HSPG2, HYAL1, ICA1, ICAM1, ID1, ID2, ID3, ID4, IDO2, IER2, IER3, IER5, IFFO1, IFFO2, IFT88, IGF1R, IGFBP5, IGFBP6, IGLL1, IGSF11, IGSF9, IL13RA1, IL17RB, IL1R1, IL1R2, IL36R, IL4R, IL6ST, IMPA2, INAVA, INO80D, INPP1, INPP5A, INSC, INSIG1, INSR, IP6K2, IP6K3, IPCEF1, IQCE, IQSEC3, IRF1, IRF2BPL, IRF5, IRF6, IRX3, IRX5, ISG15, ISG20, ITGA6, ITGA9, ITGB1, ITGB2, ITGB5, ITGB6, ITGB8, ITIH5, ITPKC, ITPR1, ITPRIP, IVNS1ABP, IZUMO1, JADE1, JAK2, JCAD, JDP2, JMJD1C, JUN, JUND, JUP, KALRN, KANK1, KANK3, KAT6A, KATNAL1, KAZN, KBTBD2, KCNAB1, KCNIP1, KCNIP3, KCNJ1, KCNJ10, KCNJ15, KCNJ16, KCNJ3, KCNK1, KCNK17, KCNK5, KCNQ1, KCTD10, KCTD12, KCTD15, KCTD2, KCTD21, KCTD7, KCTD8, KDM4B, KHDRBS3, KIAA1217, KIAA1614, KIAA1958, KIF11, KIF12, KIF21A, KIF26A, KIF26B, KIFBP, KIFC3, KIRREL1, KLF10, KLF12, KLF13, KLF15, KLF16, KLF2, KLF3, KLF4, KLF6, KLF7, KLF9, KLHDC7A, KLHL32, KLHL5, KMT5A, KMT5C, KRAS, KRT18, KRT8, KRT80, KRTCAP2, KSR1, LAD1, LAMB1, LAMB3, LAPTM4A, LAPTM4B, LARGE1, LARP1, LATS2, LBR, LDLR, LDLRAD4, LEMD2, LEP, LFNG, LGALS1, LGALSL, LGR4, LHFPL3, LHX1, LHX4, LIFR, LIMCH1, LIMK2, LIMS2, LINGO2, LIPC, LIPG, LITAF, LLGL2, LMAN2, LMCD1, LMO2, LMO7, LMTK3, LMX1B, LNX1, LOXL1, LOXL2, LPIN2, LPP, LRATD2, LRMDA, LRP1B, LRP2, LRRC30, LRRC32, LRRC37A3, LRRC47, LRRC61, LRRFIP1, LSG1, LSM4, LSR, LTB4R, LTBP2, LTBP3, LTBR, LURAP1L, LYL1, LYPD3, LYPD8, MACC1, MACF1, MACROD1, MAD1L1, MAFF, MAGI1, MAL, MAL2, MALL, MAML2, MAMSTR, MAP3K11, MAP3K13, MAP3K6, MAP3K9, MAP4K3, MAP7, MAPK3, MARCHF10, MARCHF2, MARCHF3, MARCHF5, MARCHF6, MARCKS, MARK4, MARVELD2, MARVELD3, MAST4, MBD3L1, MBL2, MBOAT2, MCF2L, MCTP2, MDC1, ME3, MEAK7, MECOM, MECP2, MED15, MED18, MEF2C, MEIS1, MEIS2, MEN1, MET, METTL27, MEX3B, MFAP3L, MFNG, MFRP, MFSD6, MGAT1, MGAT4A, MGAT4B, MGST3, MICAL3, MICALL2, MIDEAS, MIER1, MIOX, MIS18BP1, MISP, MITF, MLLT1, MLN, MLXIP, MLXIPL, MME, MMP11, MMP24, MMRN2, MN1, MOB3B, MOCS1, MOGAT1, MPG, MPHOSPH9, MPL, MPPED2, MPST, MRAS, MRGPRF, MRLN, MRO, MRPL33, MRPS18A, MRPS23, MRPS5, MRPS6, MRTFA, MSI2, MT1H, MT1M, MT1X, MT2A, MTARC1, MTCL2, MTHFD1L, MTHFR, MTMR12, MTR, MTSS1, MTURN, MTUS1, MUC20, MVB12A, MVD, MVK, MXD4, MYADM, MYBBP1A, MYC, MYCL, MYEOV, MYH9, MYL12A, MYLK, MYO1C, MYO1F, MYO5B, MYO9B, MYOF, MYOM2, MYOM3, MYT1L, N4BP2L1, NACC2, NADK, NALF1, NANOS3, NAV2, NBEAL1, NBN, NCKIPSD, NCOA7, NCOR2, NCS1, NDE1, NDRG1, NDUFS2, NDUFV2, NEBL, NECAB3, NECTIN2, NEDD4L, NEDD9, NEK11, NEK6, NEURL1B, NFASC, NFATC1, NFE2L2, NFE2L3, NFIA, NFIB, NFIC, NFKB2, NFKBIA, NHERF1, NHERF2, NHS, NHSL3, NID1, NINL, NIPSNAP1, NKAIN1, NLGN1, NLRP14, NME7, NOAZFP, NOCT, NOD1, NOLC1, NOS3, NOSTRIN, NOTCH1, NOTCH4, NPDC1, NPR1, NPR3, NQO2, NR0B2, NR1H4, NR2F2, NR3C1, NR4A1, NR4A2, NRARP, NRG1, NRIP1, NRM, NRN1, NSMCE1, NTMT1, NTN5, NTNG2, NTRK2, NUAK1, NUAK2, NUCB2, NUDT18, NUDT2, NUFIP1, NUMBL, NXN, OARD1, OBSCN, OCLN, OGDH, OGDHL, OGFRL1, OMA1, OPCML, OSBPL10, OSBPL9, OSMR, OVOL1, OVOL2, P2RY6, P2RY8, P3H2, PACRG, PACSIN3, PAK1, PAK6, PALD1, PALM2AKAP2, PALM3, PANK1, PAPLN, PAPPA, PAQR5, PAQR7, PARD3, PARD6B, PARP12, PARVB, PAWR, PAX2, PAX8, PBLD, PBX3, PCBP1, PCBP3, PCDH1, PCDH17, PCK1, PCLO, PCNX1, PCNX3, PDE10A, PDE2A, PDE8A, PDE9A, PDGFB, PDGFC, PDGFRL, PDK1, PDLIM1, PDLIM7, PDXK, PDZD2, PDZK1, PDZK1IP1, PDZRN3, PECAM1, PEG10, PELI1, PEMT, PEPD, PEX13, PFKP, PGAP3, PGAP6, PGBD5, PGCKA1, PGK1, PGM1, PGS1, PHACTR1, PHC2, PHF20, PHF20L1, PHGDH, PHLDB1, PHLDB2, PHYHIPL, PIAS1, PIBF1, PICALM, PIEZO1, PIK3C2B, PIK3CD, PIK3R1, PIM1, PINX1, PIP4K2A, PIP5K1B, PIP5K1C, PITPNB, PITPNC1, PKD1L1, PKDCC, PKHD1, PKM, PKN1, PKP2, PKP4, PLA2G15, PLA2G4F, PLA2G6, PLAGL1, PLAT, PLAUR, PLCB1, PLCH1, PLEC, PLEKHA6, PLEKHA7, PLEKHF1, PLEKHG1, PLEKHG2, PLEKHG3, PLEKHG6, PLIN2, PLK2, PLK3, PLLP, PLPP1, PLPP3, PLS1, PLSCR1, PLSCR2, PLTP, PLXNA2, PLXNA4, PLXND1, PMM1, PMP22, PODXL, POFUT2, POFUT3, POLN, POLR2E, POMP, POP5, POPDC2, POT1, POU2AF3, POU3F3, POU5F1, PPARA, PPARG, PPARGC1A, PPCDC, PPFIBP1, PPIL2, PPL, PPM1B, PPM1D, PPM1F, PPM1H, PPM1L, PPP1R1A, PPP1R26, PPP1R35, PPP1R37, PPP2R3A, PPP2R5B, PPP6R2, PPTC7, PRDM16, PRDX2, PRELID2, PREP, PREPL, PREX1, PRICKLE2, PRKAA1, PRKAG2, PRKAR1B, PRKCE, PRKCH, PRKCZ, PRKN, PRLR, PROM2, PROSER2, PROX1, PRPS1, PRR15L, PRR36, PRR5, PRSS8, PRUNE2, PRX, PRXL2C, PSAP, PSMA6, PSMD5, PSMG1, PSMG3, PTGER3, PTGR1, PTH1R, PTK2, PTMA, PTPA, PTPN1, PTPN12, PTPN3, PTPRB, PTPRF, PTPRG, PTPRJ, PTPRM, PTPRR, PTTG1IP, PWWP2B, PXDC1, PXN, PYGB, PYGM, QRSL1, RAB11FIP1, RAB11FIP3, RAB11FIP4, RAB11FIP5, RAB17, RAB20, RAB31, RAB3IP, RAB40B, RAB5B, RAET1E, RALA, RALGDS, RALGPS2, RAMP3, RAP1B, RAP1GAP, RAPGEF1, RAPGEF4, RARA, RARB, RARG, RASGRF1, RASGRF2, RASL10A, RASSF1, RASSF10, RASSF6, RB1, RBM33, RBM47, RBMS2, RBMS3, RBPMS, RDH10, REEP3, REL, RELA, RELB, RELL1, REM2, REN, RERG, RETREG1, REXO1, RFC2, RFWD3, RFX4, RGCC, RGL4, RGS12, RGS14, RGS3, RHBDF2, RHOA, RHOB, RHOU, RHPN2, RIMKLB, RIN2, RIPK3, RIPK4, RIPOR3, RNASET2, RNF113B, RNF144A, RNF150, RNF152, RNF186, RNF212B, RNF216, RNF32, RNF43, RNLS, ROBO3, ROM1, RORC, RP1L1, RPEL1, RPGRIP1, RPH3AL, RPL3, RPLP1, RPS29, RPS6KA1, RPS6KA2, RRAD, RRAGD, RREB1, RRP1, RUNDC3B, RUNX1T1, RUSC2, RUVBL1, RXRA, RYBP, RYK, S100A16, S1PR1, SACK1G, SACS, SALL1, SAMD12, SANBR, SARDH, SASH1, SAXO4, SAXO6, SBF2, SBNO2, SCAF1, SCAMP2, SCAMP3, SCAP, SCARB1, SCD5, SCNN1A, SCPEP1, SCTR, SDC1, SDC3, SDC4, SDCBP, SDE2, SDK1, SDK2, SDR39U1, SEC14L1, SEC16B, SEC61B, SECISBP2, SELENBP1, SELENOM, SEMA3C, SEMA3F, SEMA4A, SEMA4B, SEMA4C, SEMA4D, SEPTIN9, SERBP1, SERINC2, SERPINA3, SERPINB6, SERPINE1, SERPINH1, SERTAD3, SETBP1, SETD7, SFMBT2, SFN, SFXN5, SGK1, SGK2, SGMS2, SGPP1, SGPP2, SH2B2, SH2B3, SH2D3A, SH2D3C, SH2D4A, SH3BP4, SH3BP5, SH3GL1, SH3RF3, SH3TC1, SHANK2, SHANK3, SHH, SHISA3, SHISA5, SHISA9, SHROOM3, SHTN1, SIDT2, SIK1, SIM1, SIM2, SIN3B, SIPA1L2, SIPA1L3, SIX4, SKI, SKIL, SLAIN1, SLC12A4, SLC12A9, SLC13A2, SLC13A3, SLC16A1, SLC16A10, SLC16A12, SLC16A9, SLC19A1, SLC19A3, SLC1A7, SLC22A11, SLC22A13, SLC22A2, SLC22A23, SLC22A5, SLC24A5, SLC25A25, SLC25A29, SLC25A33, SLC25A34, SLC25A37, SLC25A42, SLC25A48, SLC26A11, SLC26A2, SLC27A2, SLC27A3, SLC28A1, SLC29A2, SLC29A3, SLC2A2, SLC2A9, SLC30A5, SLC33A2, SLC34A1, SLC35B4, SLC35E4, SLC35F2, SLC38A1, SLC38A9, SLC39A14, SLC3A1, SLC43A2, SLC44A3, SLC45A1, SLC45A3, SLC45A4, SLC46A3, SLC47A1, SLC47A2, SLC48A1, SLC4A4, SLC5A10, SLC5A12, SLC60A1, SLC66A3, SLC6A12, SLC6A13, SLC6A18, SLC6A19, SLC6A6, SLC6A9, SLC7A5, SLC7A7, SLC7A8, SLC7A9, SLC9A3, SLC9A5, SLC9D1, SLCO2A1, SLCO3A1, SLCO4A1, SLCO4C1, SLFN5, SLIT2, SMAD3, SMAD6, SMIM2, SMIM24, SMNDC1, SMTNL2, SMUG1, SNAI1, SNAP47, SNCG, SNED1, SNRK, SNX10, SNX19, SNX27, SNX29, SNX5, SOCS3, SOD3, SORBS1, SORBS2, SORBS3, SOWAHB, SOX13, SOX17, SOX6, SOX9, SP3, SPAAR, SPAG4, SPATA13, SPC24, SPG7, SPIDR, SPINT1, SPINT2, SPNS2, SPRED2, SPRY1, SPRY4, SPSB1, SPTBN1, SPX, SQLE, SRC, SRGAP2, SRGAP2C, SRL, SRP9, SRRM1, SRRM3, SSBP2, SSBP4, SSC4D, SSH1, SSH2, SSR3, SSRP1, ST14, ST3GAL1, ST3GAL2, ST3GAL4, ST3GAL6, ST6GAL1, ST6GALNAC2, ST6GALNAC3, ST6GALNAC4, ST7, STAC, STAP2, STARD10, STARD13, STARD9, STK10, STK32B, STOM, STOML1, STPG2, STRN4, STUM, STXBP1, SUCLG1, SUFU, SULT1C2, SURF4, SUSD1, SUSD3, SUSD6, SVIL, SWAP70, SYDE2, SYN3, SYNE1, SYNJ1, SYNPO, SYPL2, SYT1, SYT11, SYT7, SZRD1, TACC1, TACC2, TACR2, TAF13, TAF1C, TAMALIN, TANC1, TAOK2, TAP1, TAP2, TASOR, TBC1D10A, TBC1D14, TBC1D15, TBC1D16, TBC1D24, TBC1D8, TBC1D9, TBCB, TBCD, TBL1X, TBL1XR1, TBL2, TBX3, TBXA2R, TCEA2, TCEA3, TCF12, TCF4, TCF7L1, TCIM, TCIRG1, TCL1B, TDRP, TEAD1, TEC, TEDC1, TEF, TEK, TENM2, TENM4, TEX13C, TEX44, TFAP2A, TFAP2B, TFCP2L1, TFEB, TGFA, TGFB1I1, TGFBR2, TGFBR3, TGM2, THBD, THBS1, THNSL2, THY1, TIMM21, TIMP3, TINAG, TINAGL1, TIPE1, TJP1, TJP2, TK2, TLE3, TLN2, TLNRD1, TLR4, TLR5, TM4SF1, TMBIM1, TMBIM6, TMC1, TMCC3, TMCO4, TMCO6, TMEM106B, TMEM120B, TMEM121, TMEM17, TMEM170B, TMEM171, TMEM174, TMEM176A, TMEM177, TMEM184A, TMEM200A, TMEM204, TMEM213, TMEM217, TMEM219, TMEM222, TMEM39B, TMEM44, TMEM51, TMEM53, TMEM61, TMEM72, TMEM80, TMEM87B, TMEM94, TMEM97, TMPRSS2, TMSB10, TMTC1, TNFAIP1, TNFAIP2, TNFAIP3, TNFRSF10D, TNFRSF11B, TNFRSF19, TNFRSF1A, TNFRSF21, TNIK, TNNI1, TNS3, TOB1, TOM1, TOM1L1, TOM1L2, TOMM20, TOR2A, TOX, TOX3, TPCN2, TPD52, TPK1, TPP1, TRABD2A, TRABD2B, TRAP1, TRAPPC12, TRAPPC9, TRHDE, TRIB1, TRIB2, TRIM2, TRIM29, TRIM47, TRIM69, TRIM7, TRIM71, TRIOBP, TRNP1, TRPM3, TRPS1, TRPV4, TSC2, TSEN54, TSLIG3A, TSPAN14, TSPAN15, TSPAN17, TSPAN33, TSPAN9, TTBK1, TTC28, TTC39A, TTC7B, TUB, TUBA1B, TUBA1C, TUBB6, TUFT1, TUSC2, TUT1, TVP23A, TVP23C-CDRT4, TXN2, TYK2, UBA7, UBC, UBE2J1, UBE2V1, UBXN10, UBXN4, UGT1A6, UGT2B7, UGT8, UIMC1, UMOD, UNC13C, UPP2, USH1C, USP12, USP2, USP43, UTP14A, UTRN, UXS1, VAC14, VAMP5, VARS1, VASH1, VAT1, VAV3, VDR, VEGFA, VEPH1, VGLL4, VIM, VLDLR, VMP1, VPS13D, VPS18, VSIR, VWA1, VWA8, VWF, WAPL, WASF2, WBP2, WDR25, WDR72, WDR81, WFDC1, WHRN, WNK1, WNK4, WNT5A, WNT5B, WNT7B, WSB1, WWC1, WWC3, WWTR1, XAB2, XAF1, XIRP1, XTBD1, XXYLT1, YBX2, YIF1B, YPEL3, YWHAE, ZBP1, ZBTB16, ZBTB18, ZBTB2, ZBTB20, ZBTB38, ZBTB42, ZBTB46, ZBTB7C, ZC3H12D, ZC3HAV1, ZCCHC24, ZDHHC11, ZEB1, ZFAND3, ZFAND5, ZFAT, ZFP36L2, ZHX3, ZMIZ1, ZNF124, ZNF132, ZNF263, ZNF331, ZNF345, ZNF366, ZNF397, ZNF423, ZNF438, ZNF442, ZNF521, ZNF559-ZNF177, ZNF608, ZNF611, ZNF618, ZNF710, ZNF77, ZNF789, ZNFX1, ZNRF2, ZNRF3, ZSWIM4

Column: 41467_2021_22368_MOESM5_ESM.xlsx-MES_FIB-Unnamed_6
Caption: We used the R package Signac**2**  Supplementary Data 2
Genes (985): AAK1, ABCA1, ABHD12, ABLIM2, ABTB1, ABTB3, ACBD3, ACOT11, ACSL1, ACTN1, ACVR1, ACVRL1, ADAMTS1, ADAMTS15, ADAMTS5, ADAMTSL2, ADAMTSL4, ADCY5, ADGRG1, ADIRF, ADRA1B, ADRA2C, AFAP1, AFDN, AGBL4, AGXT, AHDC1, AK4, AKAP11, AKAP13, AKT3, ALDH1A2, ALDH1L1, ALDH2, ALPL, ANAPC16, ANK3, ANKRD11, ANKRD18A, ANTXR2, ANXA2R, AOAH, AOC3, AP2A2, AP2M1, APRT, ARB2A, ARHGAP23, ARHGAP24, ARHGAP8, ARHGEF17, ARHGEF19, ARHGEF2, ARHGEF38, ARHGEF40, ARID5A, ARMC2, ARPC2, ARRDC2, ARSA, ASAP3, ASRGL1, ATL2, ATOH8, ATP23, ATP5MJ, ATP6V0A1, AZIN1, B4GALNT4, BAHCC1, BAIAP2L1, BBC3, BCAN, BCL2, BCL3, BCL7A, BCR, BHLHE41, BICDL1, BIN1, BLNK, BMP2, BOD1L1, BOP1, BRD4, BRSK2, BSND, BTBD16, BTBD19, BTG2, BTG3, BUD13, C10orf67, C11orf96, C16orf96, C17orf100, C17orf107, C1orf210, C2CD4D, C5AR1, C5orf15, C8A, C9orf50, C9orf57, CA12, CA2, CACNA1H, CACNA2D4, CACNB3, CAMTA1, CAPN12, CAPN2, CARD9, CASZ1, CAVIN1, CAVIN3, CBR3, CBX5, CCDC28B, CCDC9B, CCN1, CCN2, CCND2, CCR10, CCR7, CD160, CD24, CD248, CD55, CD58, CDC25A, CDC42EP1, CDC42EP2, CDC42EP5, CDH1, CDH11, CDHR3, CDK14, CDKL2, CEBPB, CELSR1, CELSR3, CERKL, CGN, CGNL1, CHFR, CHI3L2, CHIT1, CHRM3, CHST15, CHST3, CIT, CLDN3, CLEC16A, CLIP2, CLXN, CMBL, CMIP, CNKSR3, CNN2, CNTD1, CNTFR, COBL, COBLL1, COL12A1, COL16A1, COL18A1, COL1A1, COL4A1, COL4A2, COL5A1, COL6A1, COX19, CPEB2, CPEB4, CPN2, CRB3, CRTC1, CRYL1, CSNK1D, CSNK1E, CSNK1G2, CSRP1, CSRP2, CSTA, CTBP2, CTDSPL, CTIF, CUBN, CXADR, CXCL14, CYB5D1, CYFIP2, CYP1B1, DACT1, DACT2, DAPK3, DBNDD2, DCPS, DDAH1, DDC, DDIT4, DEFA6, DEFB1, DENND2B, DENND3, DGKE, DHRS3, DHX15, DIXDC1, DKKL1, DLC1, DMWD, DNAAF9, DOCK1, DPT, DSC2, DSE, DSG2, DUSP1, DUSP4, DUSP5, DUSP8, DUSP9, DYNC2I1, DYRK3, DZIP1, E2F1, EBF1, EBF2, ECE1, EDN1, EEA1, EFEMP2, EGF, EGFLAM, EGR1, EGR3, EHBP1L1, EHF, EIF1, EIF4E2, EIPR1, ELFN1, ELOVL7, EMD, EMP1, EMSY, ENAH, ENO4, ENTPD5, ENTPD6, EOGT, EPAS1, EPB41L2, EPCAM, EPHX3, ERBB2, ERCC1, ERGIC1, ESRP1, ESRRB, ESRRG, ETF1, ETS1, EVA1B, EVA1C, EVC, EVPL, F2RL1, FA2H, FAAP20, FADS1, FADS3, FAM110A, FAM131A, FAM151B, FAM171A1, FAN1, FARP1, FBXO27, FBXO32, FCAMR, FGFR1, FGFR2, FHOD3, FKBP5, FLNA, FMO4, FOS, FOSB, FOSL1, FOSL2, FOXD1, FOXD2, FOXO3, FOXO6, FOXQ1, FPGS, FRMD4B, FRMD6, FSTL3, FYN, FZD7, G6PC3, GAB2, GABPB2, GADD45A, GADD45B, GALNT11, GALNT14, GAS6, GATA2, GATA6, GATAD2B, GBGT1, GCGR, GCNT2, GDNF, GFOD1, GGTLC2, GIPC1, GLDC, GLI2, GLI3, GLIS3, GLRX, GLYATL1, GNA13, GNAI2, GNAS, GNG7, GPAT3, GPC1, GPC6, GPER1, GPR160, GPR37L1, GPR39, GPSM3, GRAMD2A, GRB14, GRHL2, GRID1, GRK5, GSG1, GSTO2, GTF2IRD1, GYPC, H1-10, H2AC15, H6PD, HDAC5, HDAC7, HELT, HES1, HES7, HEYL, HIC1, HIF3A, HIP1R, HIPK2, HKDC1, HMCN1, HNF1A, HNF1B, HNF4A, HOOK1, HOOK2, HOXA1, HOXA3, HOXC8, HPCAL1, HRC, HRG, HS1BP3, HS3ST3B1, HSPA13, HSPB8, HSPG2, ICA1, ID2, ID3, IDO2, IER5, IER5L, IFFO1, IFFO2, IFT88, IGFBP3, IGFBP4, IGFBP5, IGFBP6, IGFBP7, IGLL1, IGSF9, IL1R1, IL36R, IL4R, IMPA2, IMPDH1, INAFM1, INO80D, INSC, INTS11, IPCEF1, IQSEC1, IRF2BPL, IRX3, IRX5, ISG15, ISG20, ISYNA1, ITGA10, ITGA6, ITPKC, ITPR1, ITPRIP, IVNS1ABP, JADE1, JUND, KANK1, KAZN, KCNIP3, KCNJ1, KCNJ10, KCNJ16, KCNJ3, KCNJ8, KCNK17, KCNK5, KCNN2, KCNQ1, KCTD15, KCTD2, KDM6B, KIAA0232, KIAA1614, KIRREL1, KLF15, KLF2, KLF4, KLF6, KLF9, KLHDC7A, KLHL26, KLHL32, KMT2A, KRT18, LAD1, LAMTOR1, LAPTM4B, LARGE1, LARP1, LBR, LDB3, LDLR, LDLRAD4, LEKR1, LEMD2, LFNG, LGALS1, LGR4, LHFPL3, LHX4, LIPC, LIX1L, LLGL2, LMNA, LMO7, LMTK3, LMX1B, LNX1, LOXL1, LOXL2, LPP, LRMDA, LRRFIP1, LSM4, LSR, LTBP4, LYL1, LYPD3, MACROD1, MAD1L1, MAFF, MAL, MAL2, MAMLD1, MAP3K6, MAP3K9, MAP4, MAP6, MARVELD1, MARVELD2, MAST4, MBL2, MBNL1, MBOAT2, MED18, MEF2D, MEIS1, MEIS2, MEN1, MET, METTL27, MEX3B, MFRP, MGAT4A, MGST3, MICAL2, MITF, MLLT11, MLXIP, MMP24, MNT, MOGAT1, MPDU1, MPG, MPHOSPH9, MPPED2, MPST, MRGPRF, MRO, MRTFA, MSI2, MT2A, MTCL2, MTHFD1L, MTHFD2, MTHFR, MTMR12, MTX1, MVK, MXRA7, MYADM, MYC, MYCL, MYEOV, MYH9, MYL9, MYLK, MYO1B, MYO1C, MYOF, NANOS3, NAV2, NBEAL1, NCKIPSD, NCOR2, NDRG1, NDUFS2, NEBL, NEDD4L, NEK6, NFATC1, NFATC4, NFE2L2, NFE2L3, NFIA, NFIC, NFKB2, NID1, NKAIN1, NME7, NNMT, NOC2L, NOTCH4, NPRL3, NR0B2, NR1H4, NR4A1, NR4A2, NR4A3, NRG1, NRIP1, NRM, NTMT1, NTN1, NTNG2, NUAK1, NUMBL, OBSL1, OCIAD2, ODAD3, OGDHL, OPCML, OSBPL5, OSMR, OST4, OTOS, OVCA2, OVOL2, P2RY6, P4HTM, PACSIN3, PAK6, PALLD, PALM2AKAP2, PALM3, PAQR5, PARD6B, PARM1, PARP10, PARP11, PAX2, PCLO, PDE10A, PDE3A, PDE4C, PDE9A, PDGFA, PDGFRB, PDLIM1, PDLIM7, PDZK1, PFKP, PHLDA1, PHLDB1, PHLDB2, PHLDB3, PIBF1, PIEZO1, PIGU, PIK3R1, PIP5K1C, PIP5KL1, PITPNB, PKD1, PKDCC, PKHD1, PKNOX2, PLA2G4F, PLAUR, PLB1, PLCG2, PLEC, PLEKHG2, PLEKHG6, PLEKHO1, PLK3, PLLP, PLSCR2, PLXNA2, PLXND1, PMEPA1, PMP22, PNPLA6, PNRC1, POFUT2, POFUT3, POLN, POLR3GL, POMP, POP5, POR, POU3F3, POU5F1, PPARGC1A, PPM1L, PPP1R1A, PPP2R3A, PPP6R2, PRCD, PRDM16, PRDX2, PRELID2, PRELP, PREPL, PRKAA2, PRKACA, PRKAG2, PRKCZ, PRKG1, PRLR, PROM2, PROSER3, PRPS1, PRR15L, PRR5, PSMG3, PTMA, PTPA, PTPN1, PTPRG, PTPRJ, PWWP2B, PXDC1, PYGB, PYGM, QRSL1, RAB11FIP3, RAB11FIP4, RAB40B, RAD51B, RALGDS, RAP1GAP, RAPGEF3, RARA, RARB, RASA3, RASAL3, RASIP1, RASSF1, RASSF10, RASSF6, RBM33, RBM47, RBMX, RBPMS, RELA, RELB, RELT, RFWD3, RGL4, RGS16, RHOQ, RIPK4, RNF144A, RNF152, RNF186, RNF214, RNF216, RNF32, ROM1, ROPN1, RORC, RPLP1, RPS29, RRBP1, RREB1, RRP1, RSRP1, RTN4, RUNX1T1, RUSC2, RXRA, SACK1F, SALL1, SAMD4A, SAMD8, SBNO2, SCAF1, SCD5, SDC1, SDC3, SDK1, SEC16B, SELENOM, SEMA4C, SEMA4D, SEPTIN9, SERBP1, SERINC2, SERPINH1, SETD7, SGK2, SH2D3A, SH3BP5, SH3TC1, SHANK2, SHCBP1, SHH, SHISA5, SHISA9, SHROOM3, SIM1, SIPA1L3, SIRPA, SKI, SLC12A4, SLC16A1, SLC17A7, SLC19A1, SLC1A4, SLC22A13, SLC22A2, SLC24A5, SLC25A18, SLC25A33, SLC25A48, SLC26A11, SLC27A2, SLC27A3, SLC29A3, SLC2A4, SLC30A5, SLC35B4, SLC39A1, SLC43A2, SLC51B, SLC5A10, SLC60A1, SLC6A12, SLC6A13, SLC7A2, SLC7A9, SLC9A5, SLCO4C1, SLX9, SMAD6, SMARCB1, SMARCD3, SMIM2, SMIM3, SMTNL2, SMURF1, SNED1, SNX10, SNX19, SNX21, SNX27, SNX29, SOBP, SOCS3, SORBS3, SORL1, SPAG9, SPATA13, SPC24, SPHK1, SPIDR, SPINT1, SPNS3, SPRED2, SPRY1, SPRY4, SPRYD3, SPSB1, SPTBN1, SPX, SRRM3, SSBP3, SSBP4, SSRP1, ST14, ST3GAL1, ST3GAL2, ST3GAL4, ST6GALNAC4, ST6GALNAC6, STAC, STAT6, STK11, STPG2, SUCLG1, SUFU, SULT1C2, SUN1, SVIL, SYN3, SYNJ1, SYNJ2, SYS1, SYT11, SYT7, TACC1, TACSTD2, TAGLN, TAMALIN, TAP1, TARBP1, TASOR, TBC1D14, TBC1D24, TBL1XR1, TBX2, TBX3, TCIRG1, TEAD3, TEDC1, TENM2, TFAP2B, TFCP2L1, TGFA, TGFB3, THBD, THBS1, TIMP3, TINAG, TINAGL1, TMBIM6, TMEM131L, TMEM170B, TMEM171, TMEM177, TMEM184A, TMEM184B, TMEM200B, TMEM204, TMEM208, TMEM213, TMEM259, TMEM53, TMEM72, TMEM95, TMEM97, TMPRSS2, TNFAIP2, TNFRSF11B, TNFRSF19, TNFRSF1A, TNNI1, TNS1, TOMM20, TOR2A, TP53RK, TPCN2, TPD52L1, TPM1, TPM2, TPM4, TRAF3, TRAF3IP2, TREH, TRERF1, TRIB1, TRIM38, TRMT9B, TRPM3, TRPM5, TSC2, TSLIG3A, TSPAN9, TTC39A, TTC7A, TTC7B, TTLL4, TUBA1C, TUBB6, TULP1, TVP23A, UBA7, UBE2S, UBXN10, UGGT2, UGT1A6, UGT8, UMOD, UNC13C, UPP2, USH1C, USP24, USP43, UTRN, VAC14, VAMP2, VASN, VAV3, VDR, VEPH1, VGLL4, VIM, VMP1, VSIR, VWA1, WASF2, WBP1L, WDR45, WDR45B, WDR72, WHRN, WNT11, WNT7B, WSB1, WTIP, WWC1, XIRP1, XXYLT1, YPEL2, ZBTB16, ZBTB38, ZBTB46, ZBTB7C, ZCCHC24, ZCCHC3, ZDHHC1, ZMIZ1, ZMYND8, ZNF423, ZNF703, ZNF704, ZNRF2, ZSWIM4, ZYX

Column: 41467_2021_22368_MOESM6_ESM.xlsx-PCT-Unnamed_6; 41467_2021_22368_MOESM6_ESM.xlsx-PST-Unnamed_6; 41467_2021_22368_MOESM6_ESM.xlsx-PT_VCAM1-Unnamed_6; 41467_2021_22368_MOESM6_ESM.xlsx-PEC-Unnamed_6; 41467_2021_22368_MOESM6_ESM.xlsx-TAL-Unnamed_6; and 9 more
Caption: individual cell types based on the presence of binding motifs within DAR. We used chromVAR2**3**  Supplementary Data 3
Genes (400): ALX3, ASCL1, ATF4, ATF7, BACH2, BARHL2, BARX1, BATF3, BCL6B, BHLHE22, BHLHE23, BHLHE40, BHLHE41, BSX, CDX1, CDX2, CEBPA, CEBPB, CEBPD, CEBPE, CEBPG, CENPB, CLOCK, CREB1, CREB3, CREB3L1, CTCF, CTCFL, CUX1, CUX2, DBP, DLX6, DMRT3, DUX4, DUXA, E2F1, E2F2, E2F3, E2F4, E2F6, E2F7, E2F8, EBF1, EGR1, EGR2, EGR3, EGR4, EHF, ELF1, ELF3, ELF4, ELF5, ELK1, ELK3, ELK4, EMX1, EMX2, EN1, EN2, EOMES, ERF, ERG, ESR1, ESR2, ESRRB, ESX1, ETS1, ETV1, ETV2, ETV3, ETV4, ETV5, ETV6, EVX1, EVX2, FEV, FIGLA, FLI1, FOS, FOSL1, FOSL2, FOXA1, FOXB1, FOXC1, FOXC2, FOXD1, FOXD2, FOXF2, FOXG1, FOXH1, FOXI1, FOXK1, FOXK2, FOXL1, FOXO3, FOXO4, FOXO6, FOXP1, FOXP2, FOXP3, GATA2, GATA3, GATA5, GATA6, GBX1, GBX2, GCM1, GCM2, GLI2, GLIS1, GLIS2, GLIS3, GMEB2, GRHL1, GRHL2, GSC, GSC2, GSX1, GSX2, HES5, HES7, HESX1, HEY1, HEY2, HIC2, HIF1A, HINFP, HLF, HMBOX1, HNF1A, HNF1B, HNF4G, HOXA10, HOXA13, HOXA2, HOXA5, HOXB13, HOXB2, HOXB3, HOXC10, HOXC11, HOXC12, HOXC13, HOXD11, HOXD12, HOXD13, HSF1, HSF2, HSF4, ID4, INSM1, IRF1, IRF2, IRF3, IRF4, IRF5, IRF7, IRF8, IRF9, ISL2, ISX, JDP2, JUN, JUNB, JUND, KLF13, KLF14, KLF16, KLF4, KLF5, KLF9, LBX1, LBX2, LEF1, LHX2, LHX6, LHX9, LMX1A, LMX1B, MAFF, MAFG, MAFK, MAX, MEF2A, MEF2B, MEF2C, MEF2D, MEIS1, MEIS2, MEIS3, MEOX1, MEOX2, MGA, MITF, MIXL1, MLX, MLXIPL, MNT, MNX1, MSC, MSX1, MSX2, MTF1, MXI1, MYB, MYBL1, MYBL2, MYC, MYCN, MYF6, MZF1, NEUROD1, NEUROD2, NEUROG2, NFATC2, NFATC3, NFE2, NFIA, NFIC, NFIL3, NFIX, NFKB1, NFKB2, NFYA, NFYB, NHLH1, NKX2-3, NKX2-8, NKX3-2, NKX6-1, NKX6-2, NOTO, NR1H4, NR2C2, NR2F1, NR2F2, NR3C1, NR3C2, NR4A1, NR4A2, NRF1, NRL, OLIG1, OLIG2, OLIG3, ONECUT1, ONECUT2, ONECUT3, OTX1, OTX2, PAX1, PAX3, PAX4, PAX5, PAX7, PAX9, PBX1, PBX2, PBX3, PDX1, PHOX2A, PITX3, PKNOX1, PKNOX2, PLAG1, POU1F1, POU2F1, POU2F2, POU3F1, POU3F2, POU3F3, POU3F4, POU4F1, POU4F2, POU4F3, POU5F1, POU5F1B, POU6F1, POU6F2, PPARG, PRDM1, PROP1, PROX1, PRRX1, RARA, RAX, RAX2, RBPJ, REL, RELA, RELB, REST, RFX2, RFX3, RFX4, RFX5, RHOXF1, RORA, RORB, RORC, RREB1, RUNX2, RUNX3, RXRB, RXRG, SCRT1, SCRT2, SHOX, SIX1, SIX2, SMAD3, SNAI2, SOX10, SOX13, SOX15, SOX21, SOX4, SOX8, SOX9, SP1, SP2, SP3, SP4, SP8, SPDEF, SPI1, SPIB, SPIC, SREBF1, SREBF2, SRF, SRY, STAT1, STAT3, TBR1, TBX1, TBX15, TBX19, TBX2, TBX20, TBX21, TBX4, TBX5, TBXT, TCF3, TCF4, TCF7L1, TCF7L2, TEAD1, TEAD2, TEAD3, TEAD4, TEF, TFAP2A, TFAP2B, TFAP2C, TFAP4, TFCP2, TFDP1, TFE3, TFEB, TFEC, TGIF1, TGIF2, THAP1, TP53, TP63, TP73, TWIST1, UNCX, USF1, USF2, VAX1, VAX2, VDR, VENTX, VSX1, VSX2, XBP1, YY1, YY2, ZBED1, ZBTB18, ZBTB33, ZBTB7A, ZBTB7B, ZBTB7C, ZEB1, ZIC1, ZIC3, ZIC4, ZNF143, ZNF24, ZNF263, ZNF282, ZNF354C, ZNF384, ZNF410, ZNF740, ZSCAN4
